Paper: PMC9822106 (part 170 of 178)
Source: Rummagene, which extracts columns of genes from supplementary tables. Genes are given as human symbols even where the study used another organism, and not in the table's order.

Column: pcbi.1010761.s009.xlsx-Fib_GEMs-V4967
Genes (13): ORMDL3, CPEB2, SMCR8, DCP1B, PID1, RRAGB, ITPR1, ARHGAP26, POFUT4, VPS52, OTULINL, TRIB2, ADA2

Column: pcbi.1010761.s009.xlsx-Fib_GEMs-V4968
Genes (16): DAPP1, SPARCL1, SAMD10, DNAAF9, ALKBH6, ENPEP, CXCL16, SLC8A1, CLMB, SIDT2, SLC9A9, ZBTB16, RIPOR2, LGALS3BP, TRIM59, PXN

Column: pcbi.1010761.s009.xlsx-Fib_GEMs-V4969
Genes (18): ZSCAN12, RNF125, POU5F2, MOB1B, ANPEP, JCHAIN, RUBCNL, FBXL3, IL1RN, ZNF155, CCDC180, ZNF736, ZFX, FBP1, LAIR1, DHFR2, SIPA1L3, RAP1GDS1

Column: pcbi.1010761.s009.xlsx-Fib_GEMs-V4970
Genes (17): DDHD1, TMEM182, ARSB, ZFP62, TMEM106A, DUSP14, IL1R2, PGGHG, FAAP100, CIPC, ITCH, RAB33A, C2CD2L, HSPG2, RUNX3, CHRNE, PELI3

Column: pcbi.1010761.s009.xlsx-Fib_GEMs-V4971
Genes (13): XKR8, VCAN, DOCK2, CD93, PACSIN1, EML3, SEC31B, LRRC69, ACCS, PPP1R3B, MTFP1, CLK4, C6orf132

Column: pcbi.1010761.s009.xlsx-Fib_GEMs-V4972
Genes (13): TIRAP, NHLRC4, CDKN1C, QPCT, TYROBP, KIFC2, DIRAS3, RORA, SLPI, DDIT3, CD52, KLF11, FXYD7

Column: pcbi.1010761.s009.xlsx-Fib_GEMs-V4973
Genes (15): SPATA33, RXRA, DGKH, IL2RA, PDK3, TRPV2, PLCG1, KYNU, SAMSN1, IRAG2, GPR132, TIPARP, TFR2, KLF12, PM20D2

Column: pcbi.1010761.s009.xlsx-Fib_GEMs-V4974
Genes (16): SIPA1L1, STEAP4, POLR2J2, ROBO4, TESC, DST, ZNF687, TM4SF1, CA5B, ULK4, FCHSD1, SELP, PBXIP1, CAMK2G, ZNF707, ARHGAP1

Column: pcbi.1010761.s009.xlsx-Fib_GEMs-V4975
Genes (18): CIITA, GKAP1, SOCS1, OTULIN, MARCO, MAN1C1, CD22, SPINT2, PM20D2, KDM5D, SELENOP, RABL2B, ZNF225, CLMN, PDE4A, RASSF6, GZMK, KANSL2

Column: pcbi.1010761.s009.xlsx-Fib_GEMs-V4976
Genes (17): TRMT2B, ZNFX1, OXSR1, TRERF1, MAP4K2, SP140, GAS6, IL18R1, MAP3K3, TAGLN, IL12RB2, KCNE3, SLC38A12, CBL, TSPAN5, TDRD3, ACP6

Column: pcbi.1010761.s009.xlsx-Fib_GEMs-V4977
Genes (19): EDN2, PLXDC1, PDE9A, CNKSR3, CD27, MAN1A1, PHKA2, CHI3L1, PYGO2, TCAF2, HCFC1, ADAMTS2, RIPOR2, NECTIN4, NFATC1, TFDP2, JAKMIP2, MAPK11, ZNF304

Column: pcbi.1010761.s009.xlsx-Fib_GEMs-V4978
Genes (19): ADGRL2, SORL1, NEXN, ETV7, HIPK2, SLC39A8, LPCAT4, SH2D2A, ZNF780B, TNS2, EREG, FPR1, HAGHL, KIR2DL1, WBP1, ZFP82, NUP43, PILRB, PTGR3

Column: pcbi.1010761.s009.xlsx-Fib_GEMs-V4979
Genes (19): FICD, SPOCK2, AP3S2, GOLGA8A, TIPE1, TMCC3, AGFG1, CYTL1, PELI2, ZNF461, SLC10A7, CLEC16A, AMDHD2, GGT5, VAMP1, RRP12, CD38, ACSM3, ZNF507

Column: pcbi.1010761.s009.xlsx-Fib_GEMs-V4980
Genes (18): ARSB, CD200, ZNF699, CENPM, CD300E, ZNF527, HSPBAP1, ADAP2, NBL1, ZNF385D, PLA2G6, NCF4, MX1, SIDT1, LMTK2, CASS4, GPBAR1, MEI1

Column: pcbi.1010761.s009.xlsx-Fib_GEMs-V4981
Genes (18): PHF2, BCL11A, BEX3, TPD52, KLHL24, C18orf32, CAPN3, ARSB, ECHDC2, RFX5, PAQR3, CD4, DENND2C, RNF144B, OTUD3, WNT2, DNMT3A, BTG1

Column: pcbi.1010761.s009.xlsx-Fib_GEMs-V4982
Genes (16): ZNF419, ST8SIA1, ZNF761, BBS9, RBP5, NPIPB15, ZNF354B, MICAL1, AQP3, EEF1G, CD248, MTFP1, RASGEF1B, USPL1, PARP6, KLHL15

Column: pcbi.1010761.s009.xlsx-Fib_GEMs-V4983
Genes (18): ABCC1, IGFBP3, MAP1A, LRRC8B, MMP12, CRACR2A, SPINT1, GBA2, NECTIN4, TMCC1, TTC21A, PEX39, MYADM, THBS2, CLEC14A, WRN, IL18R1, DOCK2

Column: pcbi.1010761.s009.xlsx-Fib_GEMs-V4984
Genes (18): ADCY7, DOCK2, ANPEP, ARMH3, RNF122, SCN1B, NIBAN1, ANK3, DENND1B, MAP3K11, MOB1B, UBE4A, DIDO1, PLXNB2, LASP1NB, CCDC28A, GALNT10, PREX1

Column: pcbi.1010761.s009.xlsx-Fib_GEMs-V4985
Genes (17): MYL5, PRELP, AVL9, ZFYVE26, NSUN3, MATK, XAB2, NOTCH3, ZBTB37, REL, DGKQ, EPS15L1, PROK2, RAMP3, WWTR1, ZNF787, ZNF586

Column: pcbi.1010761.s009.xlsx-Fib_GEMs-V4986
Genes (16): PTCH2, IL22, SULT1C4, BICRAL, SLC16A4, ACSS2, RASGRP3, TADA2B, PLIN2, LRRC15, ZNF564, GIGYF1, CCL28, VAV3, PLVAP, SBSN

Column: pcbi.1010761.s009.xlsx-Fib_GEMs-V4987
Genes (16): PSD4, SIMC1, GSAP, BBC3, PRMT9, FAM43A, AKTIP, ST8SIA4, CTLA4, LEF1, ZNF382, CLEC4A, USP9Y, CXCL9, BAHD1, INAFM2

Column: pcbi.1010761.s009.xlsx-Fib_GEMs-V4988
Genes (19): RNF122, ZNF267, KIAA1328, HBB, ZFP82, CYTL1, TMPRSS11A, TRAPPC10, CCDC102B, ALDH1A3, BST1, ZNF550, TMT1A, UBN2, MTSS1, DCP1B, BORCS6, SLC36A1, ZNF738

Column: pcbi.1010761.s009.xlsx-Fib_GEMs-V4989
Genes (16): FOXO1, RNF43, FLCN, NBEAL2, ZNF107, EMSY, CD1E, SLC25A53, TNKS2, KRT15, CCDC142, ENPEP, INTS3, TOP3B, SMAD1, ERO1B

Column: pcbi.1010761.s009.xlsx-Fib_GEMs-V4990
Genes (14): PTGER4, CISH, AREL1, RALGAPA2, PLXDC2, OMD, PECR, HGF, CXCL11, HPS4, CMTM4, ZNF432, SDC2, ITPK1

Column: pcbi.1010761.s009.xlsx-Fib_GEMs-V4991
Genes (18): COL18A1, IL1RN, CCL7, AKAP5, NHSL2, CCDC136, PIK3R1, PRF1, RAB12, NAP1L5, HS3ST1, USP24, TLK1, CAMK4, HOXB4, MALL, H2AC6, PRKAA1

Column: pcbi.1010761.s009.xlsx-Fib_GEMs-V4992
Genes (15): ZNF10, KRT18, FES, MGST1, TMTC2, DCAF15, PDZD8, SNIP1, BCL6, PKIB, CEP192, FCRLB, PALM, KIF13B, KRT8

Column: pcbi.1010761.s009.xlsx-Fib_GEMs-V4993
Genes (15): PTGIS, EPS8, CD69, HGF, RGS4, MEPCE, TOP3A, FIZ1, IRAG1, ATP8A1, B3GALT4, SLAMF9, KCTD18, ITM2A, ASS1

Column: pcbi.1010761.s009.xlsx-Fib_GEMs-V4994
Genes (16): SNCA, SHPRH, ABCG1, SLC16A4, NAP1L5, NICN1, RASA3, PATZ1, NACC2, CKB, ACSS1, INHBA, SPIDR, ABHD3, SETBP1, THY1

Column: pcbi.1010761.s009.xlsx-Fib_GEMs-V4995
Genes (15): NRP2, SIRPG, ETV1, RGS5, KBTBD11, SCGB1A1, SLC30A1, TAF1C, ZNF585B, APOBR, CLDND2, TOB1, OCEL1, USF3, TLR5

Column: pcbi.1010761.s009.xlsx-Fib_GEMs-V4996
Genes (18): JARID2, CEBPA, IL1B, RAB12, GK5, ZC2HC1C, TSPYL2, TNFRSF1B, GZF1, ZNF273, CHCHD6, PAPPA, CAPN10, DUSP16, DENND6B, HPSE, CCDC88B, IL11RA

Column: pcbi.1010761.s009.xlsx-Fib_GEMs-V4997
Genes (18): TLR6, ZNF224, DIPK2A, TRIM39, PTHLH, NPW, CD24, PGAP3, GNG8, SRGN, TMT1A, WDR89, THAP6, PTPN9, PNPLA6, FXYD1, NCF1, PRF1

Column: pcbi.1010761.s009.xlsx-Fib_GEMs-V4998
Genes (16): NOP9, CFP, RAB11FIP1, ADM, ZNRF2, CPVL, ITGB4, SULT1A1, CST1, NICN1, SYP, EMB, KBTBD7, TYMS, C20orf204, EGR2

Column: pcbi.1010761.s009.xlsx-Fib_GEMs-V4999
Genes (14): DIS3L2, TYROBP, PMS1, DIO2, XYLT1, AMPD2, APOL3, WNT10A, TMEM229B, TNIK, SORD, ANKRD27, CKAP2, ENPEP

Column: pcbi.1010761.s009.xlsx-Fib_GEMs-V5000
Genes (16): MTMR4, EPB42, AVL9, XAB2, SLC16A3, KLK5, SLC23A2, KLRK1, ZNF432, SLC16A13, ASGR2, AKR1C3, ZNF836, NUSAP1, HOMER1, CXCL1

Column: pcbi.1010761.s009.xlsx-Fib_GEMs-V5001
Genes (16): ZNF318, NAP1L3, ZNF793, C21orf91, ZNF506, STX12, ALDH1A1, PRF1, CSNK2A2, ABHD15, STK26, CKS2, ATP6V1E2, MMAA, TRIM46, PYGO2

Column: pcbi.1010761.s009.xlsx-Fib_GEMs-V5002
Genes (15): ADAMTS5, CCRL2, ICA1L, FDCSP, RBBP5, ZNF582, MITF, TINAGL1, FANCA, ABCA2, SYCE1L, BRSK1, SCG5, FOLR3, SFSWAP

Column: pcbi.1010761.s009.xlsx-Fib_GEMs-V5003
Genes (16): SIDT2, CABLES2, TK1, PRKCD, CXCL1, POMT1, CCL19, MTMR12, FCGR1A, FAM117B, ANKRD13A, APOM, PPP1R3D, DNAJB1, SLC16A3, TCFL5

Column: pcbi.1010761.s009.xlsx-Fib_GEMs-V5004
Genes (13): AGTPBP1, RAB8B, ETV7, BTG2, RTP4, XPO4, FABP5, DIO2, LAMC2, ACSM3, TNIP3, IL2RA, ADAP2

Column: pcbi.1010761.s009.xlsx-Fib_GEMs-V5005
Genes (18): IRGQ, TMEM65, PDZD4, SPRR2D, LGALS2, ITGB2, NHSL2, ZNF117, MYLK, SFRP4, TYROBP, TMEM63A, AGAP4, SLC8A1, CXCL14, USF1, NUP43, FHIT

Column: pcbi.1010761.s009.xlsx-Fib_GEMs-V5006
Genes (14): ZNF524, MBTD1, AASDH, STAM2, DAGLB, CXCL5, PLXNA3, SULT1A1, MGST2, SLFN12, STEAP1, ZNF678, HOXB2, ZNF785

Column: pcbi.1010761.s009.xlsx-Fib_GEMs-V5007
Genes (15): GSTP1, SERP2, MYH11, TWIST2, ETV2, HOXB3, LIMK1, PI4KA, TMEM245, STRADB, BCL11A, TMPRSS2, DGKD, KIF21B, SP4

Column: pcbi.1010761.s009.xlsx-Fib_GEMs-V5008
Genes (17): PAQR3, CD226, HMGCR, RARRES1, ZNG1B, ASPHD2, KLHL26, CCNG2, TRIM5, LDLRAP1, PTX3, AGO4, SPOPL, ZNF432, ZNF569, IGFBP5, CARS2

Column: pcbi.1010761.s009.xlsx-Fib_GEMs-V5009
Genes (16): NFIL3, MAN2A1, SNRK, SRGAP3, ATG13, GREM1, FAM184A, C18orf32, MYH11, CCDC170, RIGI, NUSAP1, CD24, CORO7, ZNF783, FSCN1

Column: pcbi.1010761.s009.xlsx-Fib_GEMs-V5010
Genes (16): IKZF2, ZNF169, RASSF7, ZSCAN26, MAN1C1, PRRT3, ITGA5, SIDT2, FBLN1, TLR1, PRMT9, LMO7, RNF141, CD68, KBTBD3, CCDC7

Column: pcbi.1010761.s009.xlsx-Fib_GEMs-V5011
Genes (18): FCHSD1, METRNL, INPP5A, LYVE1, LIN7A, CCR10, HYCC2, VPS11, ZNF821, RASGRP3, PFKFB3, PLEKHG3, GPR65, CCDC170, MPEG1, DCAF1, FOXN2, CKS2

Column: pcbi.1010761.s009.xlsx-Fib_GEMs-V5012
Genes (17): BTG1, IGFBP2, TRERF1, C5AR2, NTRK2, TMEM168, ALDH2, ZNF467, MTM1, MXRA8, SULT1A1, PLIN2, MUCL1, KCNE4, PGBD2, CSF2RA, IL13RA2

Column: pcbi.1010761.s009.xlsx-Fib_GEMs-V5013
Genes (17): EGR3, KDM6A, KLHL25, ZNF160, VPS13A, PGM2L1, CCL4, RHBDF2, FAM228B, FKRP, CCDC170, NXPE3, APOBEC3A, TCEAL9, AQP9, DMXL1, PIEZO1

Column: pcbi.1010761.s009.xlsx-Fib_GEMs-V5014
Genes (14): MYO7A, RAD17, CDK5R1, SBF1, ZNF549, RCHY1, ULK1, ARHGAP19, VCAM1, HOPX, JAKMIP2, FCGBP, CHD7, TMEM62

Column: pcbi.1010761.s009.xlsx-Fib_GEMs-V5015
Genes (16): MPPE1, CD24, ENPP2, LFNG, MCTP2, CEP250, CRCT1, ZC3H12D, ZNF420, SLC38A12, ZNF747, IL4I1, LYSMD3, SLC9B1, POU3F1, ANKS1B

Column: pcbi.1010761.s009.xlsx-Fib_GEMs-V5016
Genes (14): APBB1, ZNF429, MINDY1, COL10A1, KLHL27, CEP128, KLF5, FGD3, MATK, GABBR1, CDKAL1, ABHD10, KYNU, ZAP70

Column: pcbi.1010761.s009.xlsx-Fib_GEMs-V5017
Genes (15): SACM1L, AK5, ABHD10, PI3, CLDN7, STXBP2, CLDN5, RNF44, ZNF426, ZNF684, AMT, F3, HAVCR2, ZNF761, CD36

Column: pcbi.1010761.s009.xlsx-Fib_GEMs-V5018
Genes (16): HAUS2, RELL2, CISH, GRK3, MAP3K7CL, SESN3, ABHD15, S100A12, TCAP, TBC1D2B, CLEC7A, EPB41, ANKRD44, TTYH3, HBA2, SEMA3C

Column: pcbi.1010761.s009.xlsx-Fib_GEMs-V5019
Genes (17): FZD10, LYL1, WWC3, RAB33A, ACTB, TRAF1, RFX7, TMEM200A, DTX3, KICS2, CAPN15, PIP, ZNF429, PSAP, IPO8, MTMR3, DENND1B

Column: pcbi.1010761.s009.xlsx-Fib_GEMs-V5020
Genes (15): EPHX2, BCDIN3D, TDP1, TMEM255B, ATXN2, NOL12, HAS1, BORCS5, IKZF4, FILIP1, CCDC191, DPT, NCF1, ID4, ATP2A3

Column: pcbi.1010761.s009.xlsx-Fib_GEMs-V5021
Genes (17): RCSD1, ARHGEF26, RHOV, TSHZ1, PYROXD2, CALCRL, ZNF707, DDX3Y, ZNF551, RASGRP1, CDCA7, TLR6, PLEK, SZT2, MMD, ATMIN, KRT75

Column: pcbi.1010761.s009.xlsx-Fib_GEMs-V5022
Genes (15): ECHDC2, BCL2L14, POC5, EXOC2, SGSM3, ZNF385A, WNT10A, LYPD2, CFD, ZNF124, BTN3A3, ZNF410, FILIP1, LAMB3, LMO7

Column: pcbi.1010761.s009.xlsx-Fib_GEMs-V5023
Genes (18): NBPF20, CNFN, PRKCH, TBC1D4, HFE, RDH5, TNKS, DGKH, TFRC, PLEKHG3, APOBEC3A, TMEM100, PHKB, CATSPER1, LIN7A, FCN1, PPP6R1, FBXO46

Column: pcbi.1010761.s009.xlsx-Fib_GEMs-V5024
Genes (14): AGAP9, TBC1D14, CCDC30, PHACTR4, KLRC4, KRT8, CD5, TP53INP1, MYB, SLC9A8, DNASE1, TSPAN7, ADTRP, MIA2

Column: pcbi.1010761.s009.xlsx-Fib_GEMs-V5025
Genes (16): LAYN, GPD2, CYRIA, SLC46A3, CCDC102B, TMEM120B, APOL2, CCR6, MX1, EXOC8, IGFL2, CTSB, GPR132, PYGO2, ISG20L2, LGALS7

Column: pcbi.1010761.s009.xlsx-Fib_GEMs-V5026
Genes (15): DRC8, GAB3, MYO15B, CCL3, OLFML3, CXCR5, XYLT1, PSAP, KLK10, ABCC10, LRRC58, SPTSSB, MCF2L2, TBC1D4, HAUS3

Column: pcbi.1010761.s009.xlsx-Fib_GEMs-V5027
Genes (17): FOXO4, TRAF6, SYNC, CCNG2, SLC25A53, PTN, SLC9B1, RUBCNL, LHPP, VCPKMT, LEF1, C2orf42, TMEM209, F8, DPF3, IFIT3, EGR1

Column: pcbi.1010761.s009.xlsx-Fib_GEMs-V5028
Genes (15): KLRB1, BCAM, PLEK, EGR3, CES1, ANKRD37, SLC16A3, UBR1, S100P, GASK1B, CCDC97, TRAF1, NKRF, IL17RB, HARBI1

Column: pcbi.1010761.s009.xlsx-Fib_GEMs-V5029
Genes (16): NAPEPLD, RPS3, FZD3, ACBD4, ACOT4, ZC3H6, HMGCS1, DKK1, FBXL17, ATAD2, MED26, TTL, SNIP1, CDC14A, CYB5D1, LRCOL1

Column: pcbi.1010761.s009.xlsx-Fib_GEMs-V5030
Genes (16): KRT18, UXS1, ZNF836, PIGA, AMIGO2, FMR1, CMTM8, S1PR2, CALHM2, PAFAH2, DAPP1, PDE2A, AKR1C1, C2CD4B, ZNF468, NISCH

Column: pcbi.1010761.s009.xlsx-Fib_GEMs-V5031
Genes (16): ZNF317, MAP3K7CL, ZNF775, CSTA, SHROOM1, SULT1B1, TNXB, BRPF3, CYB561D2, GSE1, GJA4, CCL7, SLITRK4, KCNN4, UPP1, HAGHL

Column: pcbi.1010761.s009.xlsx-Fib_GEMs-V5032
Genes (18): NR2F1, ANKH, IGSF8, IGIP, SCN3B, NEXN, GTPBP10, MCF2L2, SSX2IP, SPEF2, KRT8, JAM2, ADAMTS6, SHLD1, ITGB8, NDE1, ITM2A, C1QTNF3

Column: pcbi.1010761.s009.xlsx-Fib_GEMs-V5033
Genes (12): FAM13B, JUN, ZBTB37, VCAN, C11orf71, ZNF117, CD69, NUDT19, ZFAT, ABCB10, ZFYVE26, BBS9

Column: pcbi.1010761.s009.xlsx-Fib_GEMs-V5034
Genes (16): EEF1G, DCUN1D1, CENPW, MRPL38, ZNF14, POLR2J2, LGALS3BP, RABEP2, ERMP1, XYLT1, SERINC2, HIC2, NPC2, CYB561D1, FAP, LRP3

Column: pcbi.1010761.s009.xlsx-Fib_GEMs-V5035
Genes (18): GZMA, DLL4, BAZ2B, ZNF787, MFAP5, PRKCH, RBSN, TCF4, ZAP70, PIP4P2, NMUR1, C19orf38, EPHX2, TNFSF15, TIE1, KLF4, TM4SF18, PIK3R3

Column: pcbi.1010761.s009.xlsx-Fib_GEMs-V5036
Genes (15): TNFSF10, C5AR1, EGFL7, ADA2, FKRP, SIMC1, CDAN1, NEIL1, ACTA2, FMOD, SLCO4A1, SLC39A8, IQSEC1, PROSER1, VIPR1

Column: pcbi.1010761.s009.xlsx-Fib_GEMs-V5037
Genes (15): NTS, FAM76A, BCAS3, CA9, LMNB1, OMD, CEPT1, POLR3A, OTULINL, EGR3, IL1RAP, KIF19, PAXIP1, ESCO1, ATF5

Column: pcbi.1010761.s009.xlsx-Fib_GEMs-V5038
Genes (14): KLHL6, HILPDA, TMEM40, NSG1, PLCL2, LRRC75A, GPR15LG, ATG16L2, CLEC4A, ZNF549, PRRT2, EGR3, AGTPBP1, ZBTB40

Column: pcbi.1010761.s009.xlsx-Fib_GEMs-V5039
Genes (16): IL33R, ZNF384, LRRC8C, ZBTB39, AVL9, RNF19B, S100A2, NID1, SLC25A38, FAR1, NOL4L, PDE7A, GNG7, TACC3, CA2, MFAP4

Column: pcbi.1010761.s009.xlsx-Fib_GEMs-V5040
Genes (16): DUSP2, ENDOV, KCNMB3, RSKR, HOMER1, CCDC28A, GTF2IRD2B, PRCD, SLC25A35, MTF1, NDOR1, RAB3GAP1, HDAC9, GNG7, LY6G5C, SLC1A7

Column: pcbi.1010761.s009.xlsx-Fib_GEMs-V5041
Genes (17): TREM1, TMEM86B, PHC1, ZNF318, MIEF1, PYROXD1, PLK1, KAT7, SWT1, LGALS7B, USP25, CD248, SLC2A1, CNN3, NIBAN1, ZBTB26, ZNF266

Column: pcbi.1010761.s009.xlsx-Fib_GEMs-V5042
Genes (15): ADAT2, NMUR1, PTER, TRIM41, PIEZO2, USP19, ULK1, PTGIS, WFDC2, USP51, PARP15, HUS1B, ACOX1, FLVCR1, IKZF5

Column: pcbi.1010761.s009.xlsx-Fib_GEMs-V5043
Genes (14): DUSP10, ASAP1, SLC38A12, CNOT11, PPM1L, MAP3K7CL, HYAL2, TRPM2, ST8SIA1, TFF3, PLEKHG3, TMEM191B, SLC7A11, JAG1

Column: pcbi.1010761.s009.xlsx-Fib_GEMs-V5044
Genes (17): TAMALIN, VMO1, ST6GALNAC3, MME, ZBTB25, ITGA6, TRIM25, CHI3L1, NXPE3, HEXD, RNASEK, RABL2A, ABCA7, PITPNM1, TYMP, LRRC8D, TAS2R14

Column: pcbi.1010761.s009.xlsx-Fib_GEMs-V5045
Genes (17): LIN37, KLRF1, MMAA, CCDC146, PM20D2, KCNE4, RHEX, IPO8, STAG3, NSMAF, ADAMTS1, IL33, ECHDC2, GPS2, FCGR1A, MTMR1, H1-4

Column: pcbi.1010761.s009.xlsx-Fib_GEMs-V5046
Genes (17): STAB1, ZNF793, HIP1R, EFEMP1, RELT, EPCAM, PCSK5, CD93, ABHD13, PID1, OGT, IPMK, ZNF304, PLVAP, RGCC, GRAMD1B, DEPDC5

Column: pcbi.1010761.s009.xlsx-Fib_GEMs-V5047
Genes (17): ZNF74, ZNF429, ZNF813, DOT1L, IL2RB, YPEL2, RAP1GDS1, ST3GAL6, PLEKHB1, ZNF180, ANGPT2, IL24, DTHD1, MGRN1, LRRN3, SUGCT, RALGAPB

Column: pcbi.1010761.s009.xlsx-Fib_GEMs-V5048
Genes (16): FCGR3A, LRRC25, EPCIP, SLC2A11, SERF1A, TENT5C, MKNK2, PRKX, COL5A3, SEC31B, SMCR8, ZBTB41, ERMAP, TNFSF10, ZNF420, SPEN

Column: pcbi.1010761.s009.xlsx-Fib_GEMs-V5049
Genes (12): KDM2B, C19orf38, DYNLT2, ALDH3B1, CAPG, KLF8, PPP6R1, GDPD5, INKA2, HMGCR, VNN2, MAPK11

Column: pcbi.1010761.s009.xlsx-Fib_GEMs-V5050
Genes (16): TMEM91, TBC1D5, MTMR11, SLC16A4, LAMB1, CYB561D1, CLDN11, SLAIN1, RIT1, TRMT2B, GZMM, ZNF33A, SIRT1, SARDH, MVB12B, SELE

Column: pcbi.1010761.s009.xlsx-Fib_GEMs-V5051
Genes (14): TAF1, MARCKS, ALPK1, PDGFB, RBP5, TTC32, SLC18B1, APBA2, GPAT3, LTB4R, FBLN1, FBXO46, FCAR, ADRB2

Column: pcbi.1010761.s009.xlsx-Fib_GEMs-V5052
Genes (17): ARHGEF6, ZGLP1, ITGB6, TMCC1, TAL1, PPP1R16B, CPAMD8, AK9, FRMD3, PRICKLE4, ZNF316, AGAP9, HUS1, ATAD2B, SPIN4, HSH2D, KIAA0040

Column: pcbi.1010761.s009.xlsx-Fib_GEMs-V5053
Genes (18): SLC35E2B, ASNS, CALML5, ERN1, OSTM1, ZNF169, MATK, SMOC2, TRMT2B, DNAJC16, GCA, TDP1, ACP5, LOXL1, MGST1, NMUR1, CYTL1, STX11

Column: pcbi.1010761.s009.xlsx-Fib_GEMs-V5054
Genes (12): SRPX, RASD1, IL10, EMP1, CA11, ZNF778, PLTP, CCR7, HOXB4, ZNF773, WDFY2, SPON2

Column: pcbi.1010761.s009.xlsx-Fib_GEMs-V5055
Genes (16): TNIP3, IL10, ZNF606, TRIB3, TMEM156, SNX20, SFRP4, SLC10A7, SLC16A3, CP, AP1G2, FBXO28, CTBS, CCL3L3, ZNF43, BACH2

Column: pcbi.1010761.s009.xlsx-Fib_GEMs-V5056
Genes (15): SPATA13, E2F5, PROCA1, GLCCI1, SLC18B1, GPR155, PANK4, SLC25A45, ATP13A2, DENND1C, DOCK5, STS, KLHDC7B, PCOLCE, PCSK5

Column: pcbi.1010761.s009.xlsx-Fib_GEMs-V5057
Genes (18): NKD2, IKBKE, GPRIN3, SNAPC4, ACTL8, NINL, KCNG1, SLFN13, MEMO1, PLCL2, PRRT2, ZNF2, FOXP4, KLHL28, COCH, NUP210, ANK3, FBRSL1

Column: pcbi.1010761.s009.xlsx-Fib_GEMs-V5058
Genes (17): UBAP1L, PLXNC1, FBXO41, CTHRC1, ZNF808, ADA2, DBT, PDE1B, ZNF687, RDH10, SORT1, NSG1, PCSK1N, FBLN5, TAS2R4, ZIK1, WDFY4

Column: pcbi.1010761.s009.xlsx-Fib_GEMs-V5059
Genes (14): DOP1B, CCN1, SPATA2L, TNNC2, MTMR9, IL1R2, SLC30A4, KRT17, KDR, KCNE3, UBXN11, BAHD1, KANK3, VNN1

Column: pcbi.1010761.s009.xlsx-Fib_GEMs-V5060
Genes (15): ZHX3, TRIM25, TAMALIN, DNAJC13, SCML4, H2BC15, HOXD9, INPP5F, DIO2, RUBCNL, OPRL1, PLVAP, H4C16, SPRR2F, ACBD4

Column: pcbi.1010761.s009.xlsx-Fib_GEMs-V5061
Genes (17): BTN3A3, ACKR4, PLCG1, CLNK, IGFBP6, ZNF275, HAVCR2, TBC1D24, YPEL1, RGS14, HYAL2, CFB, KLK6, DUSP1, DOCK11, ROBO4, ICA1L

Column: pcbi.1010761.s009.xlsx-Fib_GEMs-V5062
Genes (16): GOLGA8A, TMEM62, PAPPA, FGD4, NUP160, NCKAP5L, PGBD4, RASGEF1B, LILRA5, CPAMD8, IFI44L, GAB1, NKRF, NAF1, RIPK3, EEIG1

Column: pcbi.1010761.s009.xlsx-Fib_GEMs-V5063
Genes (16): COL17A1, SLC7A7, CRIM1, SCPEP1, GNG7, HEATR5B, ZDHHC18, SGSM2, IL3RA, SCAPER, TRAPPC8, FIG4, RNF43, OLFM2, CAPRIN2, MRC1

Column: pcbi.1010761.s009.xlsx-Fib_GEMs-V5064
Genes (16): FAM174B, CEPT1, ACKR3, ATF7IP2, VPS13A, SMYD4, ST8SIA1, TPCN2, ARID1B, DUSP22, FADS3, KIAA0513, ZNF420, GGT5, STAT4, ZNF44

Column: pcbi.1010761.s009.xlsx-Fib_GEMs-V5065
Genes (16): ADPRM, ZNF605, ZXDA, KIAA2013, ENPP4, ZMAT3, AMN1, C11orf71, ITPRIPL1, RASSF7, NLK, ARHGAP29, ASB7, MAFK, DGKD, ZMIZ1

Column: pcbi.1010761.s009.xlsx-Fib_GEMs-V5066
Genes (18): PBX2, EEIG2, ZNF551, SLC16A6, SEMA6B, RCAN2, ZNF398, ST3GAL5, GIMAP6, ACSL1, TNFSF13B, TMEM161B, MGLL, MROH1, ADA2, ATP2A3, SC5D, MORC3

Column: pcbi.1010761.s009.xlsx-Fib_GEMs-V5067
Genes (15): RND1, FOXJ2, NPAT, PFKFB4, ZNF276, BCOR, F2R, PLK1, H2AZ1, DOCK10, PSTPIP2, MMP2, ECHDC2, RARRES1, THY1

Column: pcbi.1010761.s009.xlsx-Fib_GEMs-V5068
Genes (18): MTHFR, KLF5, NLRC5, KIF20B, SMIM5, FPR3, ZNF253, NFKBID, MXI1, RBM48, TMEM135, SLC40A1, MAPDA, LTBP4, USP35, NHLRC4, SLC9A8, LIMD1

Column: pcbi.1010761.s009.xlsx-Fib_GEMs-V5069
Genes (18): ZNF761, SPTLC2, HIPK2, SLAMF9, PXDN, MAN2B2, RBP7, TMEM191B, KAT2B, SPATA13, ZNF14, PNP, NR4A3, HSPB8, AEBP1, KLHL15, ZNF682, CXCL8

Column: pcbi.1010761.s009.xlsx-Fib_GEMs-V5070
Genes (16): CCR1, AQP9, ADAMTS2, EDN1, EREG, IFIT1, DGKA, ZNF500, CPEB2, MIA2, TUBA1A, FAM162B, STMN1, HHAT, TM4SF18, CCL4L2

Column: pcbi.1010761.s009.xlsx-Fib_GEMs-V5071
Genes (13): CCNB1, PLPP5, INO80B, FLT1, SERP2, TFF3, STX1A, SELP, CCDC136, SLC38A12, B3GNT5, PAGE2, C2

Column: pcbi.1010761.s009.xlsx-Fib_GEMs-V5072
Genes (17): PDE9A, LRRC32, SERPINB9, PLK2, SULT2B1, F8, GJB2, TIRAP, SIPA1L1, PIEZO2, ZBED4, WDSUB1, KCNJ8, BCDIN3D, METAP1D, ZFP14, KLHL15

Column: pcbi.1010761.s009.xlsx-Fib_GEMs-V5073
Genes (14): KLHDC1, IKBKE, UBXN2B, PPWD1, TUBB4B, NTRK2, DNHD1, CALCRL, ZNF726, PHACTR1, ADAP1, ZNF764, ZNF683, IRS2

Column: pcbi.1010761.s009.xlsx-Fib_GEMs-V5074
Genes (12): MRI1, PGLYRP2, FAM24B, HOMER1, DDI2, ZNF354B, FAS, NUPR1, CAMK2D, SIDT2, TMEM156, TTC12

Column: pcbi.1010761.s009.xlsx-Fib_GEMs-V5075
Genes (16): MDFIC, NICN1, S100A9, ZBTB10, ARRB1, NBPF15, TUBA1B, CD7, ANKS1B, PAPOLG, ZNF586, SLC6A6, CSGALNACT1, JHY, ZNF318, LMOD3

Column: pcbi.1010761.s009.xlsx-Fib_GEMs-V5076
Genes (15): ZBTB39, HEG1, C11orf21, PIDD1, RGS14, DUSP6, PELI3, FRZB, RELL2, MMP23B, NPLOC4, DYNLL2, ASB7, PURB, ST3GAL6

Column: pcbi.1010761.s009.xlsx-Fib_GEMs-V5077
Genes (15): ERRFI1, PPP1R12C, ZSWIM4, GAB3, DYRK1B, XYLT2, ZNF790, ZNF775, ATP6V1E2, GSE1, LSM14B, RFXAP, MAP3K1, NLRC5, APOBEC3C

Column: pcbi.1010761.s009.xlsx-Fib_GEMs-V5078
Genes (14): UAP1, PPP1R12C, CD14, FAM217B, SP4, TUT1, ARHGEF9, PRR5L, EXD3, PADI4, SLC9B1, CA2, ATXN1L, MCTP2

Column: pcbi.1010761.s009.xlsx-Fib_GEMs-V5079
Genes (15): KLHL21, TXNIP, KDM4C, CCDC3, SLC25A53, TPK1, ESM1, GPD2, KPNA5, FAR2, CEP162, PRH1, ZBTB35, PRRX1, BLTP3A

Column: pcbi.1010761.s009.xlsx-Fib_GEMs-V5080
Genes (15): PRAM1, CAVIN2, ITGAX, SLA2, BASP1, FOXO1, ZGLP1, PPP1R14A, COL17A1, TGFBR3, RARRES2, WASHC1, CD247, ZNF844, TNFSF15

Column: pcbi.1010761.s009.xlsx-Fib_GEMs-V5081
Genes (14): IL33R, TNFSF10, NBPF9, ZNF701, ACADSB, FMO5, TPCN2, SH2B3, TRABD2A, PATZ1, TIGIT, KCTD18, TRAF3, CD72

Column: pcbi.1010761.s009.xlsx-Fib_GEMs-V5082
Genes (17): MYCT1, STXBP4, MAPRE2, MMP3, PPP1R14B, ARL17A, HSH2D, FHL1, CLEC4G, FGFBP1, MMP19, ST3GAL5, LRRC37A2, COL15A1, TTLL3, UBE2V1, TMED8

Column: pcbi.1010761.s009.xlsx-Fib_GEMs-V5083
Genes (15): CNTNAP3B, EXOC6, EIF4E3, ERCC6, TSHZ2, NEXN, ATP1A3, USP9Y, TMSB15B, ICOSLG, STC1, ZNF780B, SOX2, ZBTB41, SLC22A15

Column: pcbi.1010761.s009.xlsx-Fib_GEMs-V5084
Genes (18): PDE7B, ANKRD37, ATF7IP2, LRFN1, AP5B1, LST1, SLC18B1, CALCRL, ZMIZ1, SELENOP, KBTBD7, TNFRSF11B, GOLGA8A, ZNF595, VPS33B, TVP23C, CXCL5, MMAA

Column: pcbi.1010761.s009.xlsx-Fib_GEMs-V5085
Genes (15): COL14A1, NUDT19, URI1, PHAF1, MKI67, SAMTOR, PDK1, ITGB8, APOE, ZNF792, GAS7, ANKHD1, HELLS, OLFML2B, DCUN1D1

Column: pcbi.1010761.s009.xlsx-Fib_GEMs-V5086
Genes (16): BRAF, TMPRSS11D, ASB1, PRF1, ZNF615, PDE3B, H2AC8, MPPE1, GMEB2, LRP2BP, COX18, SPP1, ADAMTS4, ANGPTL2, NAA40, TAPT1

Column: pcbi.1010761.s009.xlsx-Fib_GEMs-V5087
Genes (17): PALM, ATF7IP, RASA1, CCN1, UBE3D, FAM24B, PLCL1, MIOS, ZNF564, KANK3, CHI3L1, BMF, AARSD1, HSPBAP1, BMAL1, ERMAP, NOD2

Column: pcbi.1010761.s009.xlsx-Fib_GEMs-V5088
Genes (14): FBXO32, SPAST, SS18L1, LILRB2, RBL1, TRANK1, OTUD7B, ANKRD17, HEATR1, CALHM6, EXOC4, GKAP1, MEF2C, GPAT3

Column: pcbi.1010761.s009.xlsx-Fib_GEMs-V5089
Genes (15): CFD, CAMK1D, ITFG1, CCDC18, IRGQ, NPPC, PTGER2, FAM174B, FAM110A, NHSL2, CDA, RBM41, SERPINB2, FAM53B, PRSS22

Column: pcbi.1010761.s009.xlsx-Fib_GEMs-V5090
Genes (16): FGF4, RETREG1, RPA4, ZNF775, AGAP4, NTS, FSCN1, PIKFYVE, NBPF15, C12orf75, CCR6, CAVIN3, LY75, ZNF429, IDE, ISLR

Column: pcbi.1010761.s009.xlsx-Fib_GEMs-V5091
Genes (16): SETD4, ASGR2, HDAC9, TMEM154, HTRA1, CA11, SESN1, KLHL17, BCAS3, RGCC, H2AC20, PLEKHM1, CXADR, SBSN, USP19, H2BC15

Column: pcbi.1010761.s009.xlsx-Fib_GEMs-V5092
Genes (16): PCMTD2, STK26, RUNX2, RAB13, SPNS2, FGFBP1, JADE2, MKI67, RGS14, CRTC2, GARIN2, ASPM, SULT2B1, RAP1GDS1, TOP2A, NTRK1

Column: pcbi.1010761.s009.xlsx-Fib_GEMs-V5093
Genes (16): ZNF77, KLRG1, SST, NR2C2, PIGA, ZNF394, TMEM273, BAG5, FES, ZNF251, CASP10, SCLT1, SMKR1, TECPR1, RAPGEF3, CPAMD8

Column: pcbi.1010761.s009.xlsx-Fib_GEMs-V5094
Genes (16): GCHFR, GRB10, PTTG1, MEST, ULK2, MNDA, HSPA2, FHIT, SAXO6, IRAK3, PPP1R12B, RASSF2, STX3, GNG7, TSPAN2, FAM184A

Column: pcbi.1010761.s009.xlsx-Fib_GEMs-V5095
Genes (17): CLEC4D, SIGLEC14, JUP, AMT, DAPK1, BTN3A1, KLRC2, ZFYVE26, FOS, ZNF484, COL5A1, BRPF3, PROSER1, LY6G5C, MZF1, MAPK8IP3, PLCB2

Column: pcbi.1010761.s009.xlsx-Fib_GEMs-V5096
Genes (16): RNF113A, EXOC2, NEIL2, RPA4, DDX39B, SERP2, HTRA3, NOCT, ARSD, AP4S1, MMP17, AP3M1, YBX3, ZNF267, ZNF319, ABHD15

Column: pcbi.1010761.s009.xlsx-Fib_GEMs-V5097
Genes (13): SHTN1, CD69, ITGA6, BIRC3, RND1, NOMO1, ENC1, RNGTT, STXBP5, ACKR4, DIO2, TNFRSF4, PTMA

Column: pcbi.1010761.s009.xlsx-Fib_GEMs-V5098
Genes (16): EMSY, EPG5, ZNF780A, FABP3, RIPOR2, ATAD2, IQCN, SPON2, PLEKHH2, ZNF432, PATJ, KLHDC1, TCN2, KRT7, SYNGAP1, CBFA2T3

Column: pcbi.1010761.s009.xlsx-Fib_GEMs-V5099
Genes (17): SFMBT2, LY86, STXBP6, MXRA8, OPRL1, YPEL2, FNDC1, TLR2, ECM2, MFAP2, CCDC146, DMXL2, AQP3, STX3, AKR1C1, EFNA5, ARRDC3

Column: pcbi.1010761.s009.xlsx-Fib_GEMs-V5100
Genes (15): MASP1, PTPRB, BBS2, RAMP1, SYNM, BCL2L14, MCM7, ZNF461, GOLGA8B, ZNF582, MMP11, HELB, NRROS, DUS2, CD1A

Column: pcbi.1010761.s009.xlsx-Fib_GEMs-V5101
Genes (16): RNF214, AP1G2, ELMO1, CLDN14, TFR2, TC2N, CEACAM1, ZNF605, S100P, AGAP6, MASP1, RASSF4, NAAA, TNFAIP2, ZNF778, FBLN1

Column: pcbi.1010761.s009.xlsx-Fib_GEMs-V5102
Genes (17): PHC1, CCDC136, RRAS2, AKAP5, GSR, ABI3BP, CHST15, RSAD2, APCDD1, PIK3R3, ZNF554, RAPGEF3, TOR1AIP1, DDX51, CNNM2, PLD4, PSTPIP2

Column: pcbi.1010761.s009.xlsx-Fib_GEMs-V5103
Genes (17): ATG2B, DHX57, ZHX3, CST3, KLHL24, ZNF585B, NEIL1, SCGB1A1, CENPF, APOE, BCL2A1, SFRP1, EGLN1, PRKAG2, LETM2, POGK, C2orf42

Column: pcbi.1010761.s009.xlsx-Fib_GEMs-V5104
Genes (17): GIMAP6, SGF29, TMEM135, GDF10, ZNF407, ZNF583, CMTR1, PGD, KLRC2, GPR15LG, HEG1, NCOA7, CCL7, SUMO4, JSRP1, TK1, TSPAN2

Column: pcbi.1010761.s009.xlsx-Fib_GEMs-V5105
Genes (14): ERCC6, SPSB2, PTCH1, TMEM176A, STXBP4, ATP1B3, ZNF317, PTGR3, CPLX1, CAMK1D, C2CD5, SLC31A2, APBA2, EDRF1

Column: pcbi.1010761.s009.xlsx-Fib_GEMs-V5106
Genes (16): OSGEPL1, ZCWPW1, HSPBAP1, MMRN1, EGFL7, TECPR1, CACNA2D3, ST6GALNAC3, IGFBP5, PRKCE, ZNF280C, TESPA1, APMAP, ZSCAN12, FUT4, NOD2

Column: pcbi.1010761.s009.xlsx-Fib_GEMs-V5107
Genes (17): TIRAP, IL1RN, THY1, ALG6, TRIOBP, PSTPIP2, TNFRSF9, PARP4, ZFYVE26, KLHL21, ZNF25, COG5, UBASH3B, CLIC3, ZNF862, AFF3, NEIL2

Column: pcbi.1010761.s009.xlsx-Fib_GEMs-V5108
Genes (19): CNKSR3, ZNF605, DUS2, ZNF684, CEP162, CRABP2, RND1, KCNMA1, PAQR3, FLOT2, DYRK1B, A2ML1, CDA, MYL2, SLC7A7, FCGR2A, GPR82, POU2AF1, NBPF20

Column: pcbi.1010761.s009.xlsx-Fib_GEMs-V5109
Genes (14): TRAF1, ATP9B, NKD2, CD6, PRKCE, FBLN2, ZNF136, ZNF529, DUSP10, GALNT6, TCTN3, PPP1R9B, C1QA, HAMP

Column: pcbi.1010761.s009.xlsx-Fib_GEMs-V5110
Genes (15): S100A7, AP4S1, GMIP, AMT, TENT5A, ECD, HP, PPP1R3B, FAM221A, ZNF432, RBM47, DGKQ, IKZF3, IL21R, STAG3

Column: pcbi.1010761.s009.xlsx-Fib_GEMs-V5111
Genes (15): KLF16, ARMCX4, PAQR8, ASNS, FGF7, ITGA6, EGFL6, FBXO48, LRRN3, TP53I11, PDE6G, ZNF398, KYNU, SPRR2D, H3C10

Column: pcbi.1010761.s009.xlsx-Fib_GEMs-V5112
Genes (17): SEMA4F, FAM184B, BICDL1, ITGAM, DNMT3A, CREB1, EPB42, ZNF624, ARMH1, SHROOM4, C6orf132, ATP8A1, MRGPRF, MTMR3, NAP1L3, TMOD2, STXBP4

Column: pcbi.1010761.s009.xlsx-Fib_GEMs-V5113
Genes (16): MYO5A, PELI3, SRF, GEM, RBM47, PCED1A, DAPL1, PRAM1, ABCC1, SUSD6, ATOSB, PHLDB3, DEPP1, NPIPB15, LAMP3, IL18R1

Column: pcbi.1010761.s009.xlsx-Fib_GEMs-V5114
Genes (17): ST8SIA4, HSD11B1, TTPAL, KIAA2013, MYL11, SLC7A6, TWIST2, FAM193B, PDPR, PATL2, NCOA1, FCER1G, PRRT2, EMSY, TAF6L, FAM167B, C6orf132

Column: pcbi.1010761.s009.xlsx-Fib_GEMs-V5115
Genes (17): XRRA1, PMCH, PTGDS, SGK3, COG8, HPSE, UCHL1, RGPD5, RFX7, RNF214, FAM184B, ITGB2, HEY1, DOCK2, ATXN7L2, IGFBP5, RASA4

Column: pcbi.1010761.s009.xlsx-Fib_GEMs-V5116
Genes (17): EIF3C, ZNF169, VAV1, CAPN15, KIAA0586, DGAT2, AKR1B10, ERO1B, RPL23A, ZNRF1, ZCCHC24, TMEM164, CXCL16, NPIPB15, TAS2R4, RGS13, A2M

Column: pcbi.1010761.s009.xlsx-Fib_GEMs-V5117
Genes (13): ITPK1, LRRC17, CEMIP, SAA1, ZNF77, ZNF518B, LRFN1, TYK2, SLC49A3, KLHL15, CDKN1A, SAMD10, LPAR2

Column: pcbi.1010761.s009.xlsx-Fib_GEMs-V5118
Genes (15): AXIN1, ADAM28, RGS14, IL2RA, BTN3A3, ST6GAL1, CXCL13, NUDT7, AKAP7, METTL17, METAP1D, SUSD1, ALOX5AP, ELMO1, LRRC8C

Column: pcbi.1010761.s009.xlsx-Fib_GEMs-V5119
Genes (19): GASK1B, CEACAM1, SP140L, TBC1D14, TMEM170B, MAN2B1, ARRDC2, GSAP, CCDC159, PTCH1, ZBTB41, USP9Y, GPR183, LTC4S, NEK5, TFPI2, PPIP5K2, IRAK2, OGG1

Column: pcbi.1010761.s009.xlsx-Fib_GEMs-V5120
Genes (15): FRY, DUSP6, RASSF7, NPC1, NAP1L3, RGS16, TFPI2, PRKCH, CPEB2, TMCO6, GALK2, PLAGL1, INKA2, PFN2, MPEG1

Column: pcbi.1010761.s009.xlsx-Fib_GEMs-V5121
Genes (17): TMEM71, VSTM1, ZNF506, MAP3K12, TNFSF8, RNFT1, VIM, LY9, CDK1, MED26, MPP1, ST8SIA1, STRADA, ZNF865, KMT5C, FBXO44, TRUB1

Column: pcbi.1010761.s009.xlsx-Fib_GEMs-V5122
Genes (17): JADE1, GLCCI1, CYSRT1, ZNF142, STIM1, FGL2, BLNK, MX2, ADRB2, KIZ, TUBA1C, PDE9A, PTAFR, DHX58, SDC1, MFAP5, FHOD1

Column: pcbi.1010761.s009.xlsx-Fib_GEMs-V5123
Genes (13): ZNF839, EMCN, PRMT9, TNPO3, NADSYN1, SCN1B, TSHZ1, KRT1, RBM47, SUSD1, FOSB, CHRNA1, IL1R1

Column: pcbi.1010761.s009.xlsx-Fib_GEMs-V5124
Genes (16): ASS1, EGR3, SATB1, ASGR2, DNASE1, SLF2, LAPTM4A, SMKR1, XCL2, FAM169A, PPP3R1, MTERF1, PRKCD, KLHDC4, MAOB, TENT5C

Column: pcbi.1010761.s009.xlsx-Fib_GEMs-V5125
Genes (15): MED26, ZNF780B, ZFAT, SPARC, HDAC10, IRAG1, APOBR, ORAI2, TRMT6, AK9, ZNF879, ZNF398, RSAD2, PLXND1, CTSS

Column: pcbi.1010761.s009.xlsx-Fib_GEMs-V5126
Genes (16): VPS37B, CCL8, LCAT, ARHGAP11B, UBXN11, ARAP3, CEP120, DCAKD, GADD45G, ZNF707, PHKG2, FN1, DGCR8, PODXL, KLHL3, ANKRD35

Column: pcbi.1010761.s009.xlsx-Fib_GEMs-V5127
Genes (15): POLRMT, NTRK1, TRABD2A, ZNF277, METAP1D, TCAF2, ZNF280B, PTCH1, CYSLTR2, CLCN5, MPZL3, REXO1, SOX18, ZKSCAN8, ZBTB16

Column: pcbi.1010761.s009.xlsx-Fib_GEMs-V5128
Genes (16): RDH13, RUBCN, NOMO1, PKHD1L1, UTY, KLHL2, PIM2, D2HGDH, SMIM22, KRABD2, MYCT1, TMEM88, CCDC191, SLC7A11, CENPM, MFSD8

Column: pcbi.1010761.s009.xlsx-Fib_GEMs-V5129
Genes (15): PECAM1, ZNF526, UBAP1L, SLC2A1, KLHL17, C1orf54, FGD3, FBN2, COL9A3, AP1S3, TEP1, MAP3K7CL, ZNF571, PCED1B, ABHD10

Column: pcbi.1010761.s009.xlsx-Fib_GEMs-V5130
Genes (16): SYNGR1, RBM45, ZBTB22, MT1H, F5, RLN1, CARF, CABP4, ADARB1, FCER1G, EML2, NACA2, SLC60A2, WFDC2, CUL4B, CKAP2

Column: pcbi.1010761.s009.xlsx-Fib_GEMs-V5131
Genes (16): OVOL1, TNFRSF10A, CYSLTR2, AKAP5, TDRD9, PLXNA3, HOMER1, SLC11A1, GAS7, BEST1, MMP11, SELENOP, ADCY7, CCDC3, COMP, DUSP4
